Source: Rummagene, which extracts columns of genes from supplementary tables. Genes are given as human symbols even where the study used another organism, and not in the table's order.

Genes (6): C7, C3, C2, C4A, C5, C6
Column: 41598_2024_Article_51446.nxml-Table_1-Pretreatment; 41598_2024_Article_51446.nxml-Table_2-Compound_Name

Paper: PMC10799065
